Paper: PMC6883330
Gene lists read by software from the paper's tables and supplementary files (Rummagene). Names were converted to human gene symbols, whatever the organism studied; row order is not kept.

Column: main.nxml--Target
Caption: using the miRCancer, Web of Science, and PubMed repositories for miRNAs associated with PCa. **Table 1**  miRNA Expression in PCa Alongside Respective mRNA Target Transcripts Identified in the LiteratureMYC, RAS, HMGA2MARKS, PDCD4, TPM1BTG2CD44, Cyclin D1, CDK4, CDK6, c-MET, ZEB1RAD51, REV1MYC, Oct4, KLF4CDK6TLN1EIF4EBP1, p14ARFMMP2EGFRSHPGOLM1Rac1PTEN, FOXO1CCND2STAT3MLK2DAX-1NDRG1DKK-3, SMAD4ALDH1A3ZEB1, ZEB2
Genes (13): ALDH1A3, BTG2, CCND2, CDK6, EGFR, GOLM1, MAP3K10, MMP2, NDRG1, NR0B1, NR0B2, STAT3, TLN1
